Source: Rummagene, which extracts columns of genes from supplementary tables. Genes are given as human symbols even where the study used another organism, and not in the table's order.

Genes (5): ACACB, CAD, DPYD, FASN, PIK3C2B
Column: pcbi.1003837.s002.xlsx-Summary-Mutated_gene_Name
Caption: **File S2**  All detailed information of predicted promiscuity reactions for GoF analysis.(XLSX)  Click here for additional data file

Genes (95): ACACA, ACACB, ADCY1, ADCY2, ADCY8, ADHFE1, ALDH3B1, AOX1, ATG9B, CAD, CPS1, CYP11B1, CYP19A1, CYP1A2, CYP1B1, CYP24A1, CYP27B1, CYP2B6, CYP3A43, CYP3A5, DGKB, DGKG, DGKI, DNMT1, DNMT3B, DPYD, EGFR, EXT1, EXT2, FASN, FH, FMO4, GALNT1, GCK, GCNT2, GMPS, GUCY1A2, GUCY2C, GUCY2D, GUCY2F, HEPH, IDH2, INPP5D, KDSR, KMT2C, LCT, MARK1, MT-CYB, NDST4, NNT, NOS1, NOS2, NOS3, NPR1, NPR2, P4HB, PDE11A, PDE1C, PI4KA, PI4KB, PIGU, PIK3C2A, PIK3C2B, PIK3C2G, PIK3C3, PIK3CA, PIK3CB, PIK3CD, PIK3CG, PIK3R1, PIK3R2, PIKFYVE, PIP4K2A, PIP4K2B, PIP4K2C, PIP5K1A, PIP5K1C, PLCB2, PLCE1, PLCG1, PLCG2, PLCH1, PLCL1, PLD1, PNLIP, PTGS2, RPN1, SCD, SDHB, SETDB1, SI, TKTL2, TPO, TRHDE, XDH
Column: pcbi.1003837.s001.xlsx-recurrently_mutated_genes_5-Gene_Symbol
Caption: , **File S1**  Full list of 96 recurrently mutated enzyme encoding metabolic genes and their mutation rates.(XLSX)  Click here for additional data file

Paper: PMC4168981
